Source: Rummagene, which extracts columns of genes from supplementary tables. Genes are given as human symbols even where the study used another organism, and not in the table's order.

Genes (9): GLS MMP9 ADAMTS5 BACH1 ACSL4 GPX4 PTGS2 MMP13 HSF1
Column: 13287_2025_Article_4326.nxml-Table_2-Target

Paper: PMC12042394
